Paper: PMC10651854
Gene lists read by software from the paper's tables and supplementary files (Rummagene). Names were converted to human gene symbols, whatever the organism studied; row order is not kept.

Column: 41419_2023_6269_MOESM9_ESM.docx-0-Unnamed_0
Caption: RT-PCR Kit (RR064A, TakaraBio, Japan) was used to measure the relative expression levels of circHECTD**1**  Supplementary table 1
Genes (6): CDH5 GAPDH HECTD1 MMP2 MMP9 NR2F1
